Paper: PMC9969345
Gene lists read by software from the paper's tables and supplementary files (Rummagene). Names were converted to human gene symbols, whatever the organism studied; row order is not kept.

Column: v1.xml-Table_2-Gene
Genes (13): CA2, WASHC5, VPS35L, TCIRG1, LRP5, CTSK, CLCN7, CHD7, OSTM1, PLEKHM1, ALPL, TNFRSF11A, CCDC22
